Paper: PMC10113393
Gene lists read by software from the paper's tables and supplementary files (Rummagene). Names were converted to human gene symbols, whatever the organism studied; row order is not kept.

Column: 42003_2023_4785_MOESM4_ESM.xlsx-Supplementary_Data_2-Unnamed_2
Caption: of eATP synthase on the cell surface of fixed cells using flow cytometry and immunofluorescence**2**  Supplementary Data 2
Genes (337): LDHC EPHA4 CLTC PKM SPATA31D3 ADAM10 RPL6 RPS20 AKR1B10 ALDH3A2 HSPA6 RPS12 H2BC14 PTPRJ ALDOA TIGAR MELTF RPS26 CCT2 RPS4Y1 TKT HADHB RAN TUBB4A CAVIN1 RPS7 SLC7A5 YBX2 ITGB1 FBLN2 EPHB4 EIF3F AKR1C3 RPS13 XRCC6 LRPPRC H2AX TUBA3C RPL15 SLC25A6 CALD1 CD44 EGFR CD99L2 SLC25A5 TPP2 CNTN1 SPTAN1 IQGAP1 NPM1 PCBP1 PRKDC DCBLD2 TUBB H2BC1 POTEF BSG H2BC3 GPC1 ATP5F1B HSP90AB1 LDHAL6A HSPD1 CANX RPS27 ACTC1 EPHA6 CTNNA2 CAV1 TUBA8 LGALS1 UGDH ZAR1 EPHB2 ARL6IP1 H2AC20 BCAM RPL4 HSPB1 HNRNPF RPL26L1 FZD3 H2BC11 HMGA1 H2BC17 SLC25A4 HNRNPH1 TUFM NAP1L1 IGF1R GAPDH PVR HLA-C H2BC12L H2AZ1 EPHB1 AKR1C4 ZNF836 GOLGA6L22 SETSIP H2BC12 PA2G4 CTNNB1 ALDH3B1 RPS18 DYNLL1 HSPA8 SNRPD1 H2AC6 ITGA6 ILF3 RPL23A TXNRD1 CCT8 HNRNPCL1 HNRNPCL3 ACLY LRRC27 H2AC25 RTN4 HNRNPK NRP1 RPS27A VIM ACTG1 HNRNPCL4 ALDH3A1 PRDX3 TUBA1C CSNK2B MYOF VCP CDH2 AKR1C2 ALDOC HNRNPD ARL6IP5 ALDH1A1 G3BP1 MDH2 MPZL1 EEF1D YBX3 MYH9 HNRNPU ACSL3 RDH11 DDX5 ELAVL1 KPNB1 RBM14 EPHA7 EIF3C CCT6A EIF1 CCT3 ACTA1 PCBP2 PGD CD59 EEF2 SPTBN1 ATP5F1A EIF1B JUP PLXNB2 ALDH3B2 RPL23 GOLGA6L6 MCCC2 HNRNPA1L2 PRDX1 SCARB1 PROCR CEMIP2 NUCLEOLIN ITGA5 HNRNPA2B1 POTEE RPL10 H2BC26 PCBP3 TUBB4B RPLP1 ANXA2 YBX1 RPLP2 LCA5L KHDRBS1 SLC3A2 CTNNA1 ALCAM NECTIN2 RPS27L H1-2 H2AC7 CD55 RPL31 DSG2 MATR3 RACK1 MAPK4 ACTB EPHA2 H2BC15 H2BC18 DYNC1H1 DYNLL2 HLA-B PTPRF IMPDH2 ACAA2 PTBP1 RPL14 KRT18 MT-ATP6 DLST CD109 RPS9 PODXL PHB1 ARPC5 SND1 DHX9 RPS19 SPATA31D4 CCT4 HNRNPA3 H1-3 EFTUD2 ACAT1 ATP1A1 B2M MET H4C1 FLNA CCT7 H2AC12 EIF3A POTEI TMPO H2AC4 NUP188 TUBA3E LMNA RPS3A SQSTM1 SRSF1 TUBB2A EPHB3 HNRNPH2 SFPQ TUBB2B HLA-A RPL5 PTGFRN RPS4Y2 H2BC5 RPL26 RPS6 H2AJ CFL1 TUBA1A LDHA ACTA2 RPS25 PLEC XRCC5 RPL22 MYH11 RPS16 UBB RPSA ACTN4 ATP5PD CS FLNB RPS4X EEF1A2 H2AC14 UBC MGST1 RPS3 CCT5 NRCAM RPLP0 TOMM70 SDC1 HNRNPC HMOX1 AKR1C1 H2AC1 ACTG2 SET PFKP H2BC21 RPL3 RPS5 TMEM109 H2AZ2 H2BC13 TFRC EEF1A1 HADHA ITGA3 TCP1 H1-5 MTCH1 LRRC59 HSPA2 HNRNPCL2 ITGB5 ITGA2 H2BC9 TUBB3 NRP2 GTPBP4 G6PD H1-4 HSPA9 H2AC21 HFE SLC39A10 UBA52 EEF1B2 HNRNPA1 LDHB GOLGA6L1 DBN1 SLC39A14 H2AC11 HSPA5 EIF3CL H2AC18 ABCA1 ITGAV CA12

Column: 42003_2023_4785_MOESM8_ESM.xlsx-Supplementary_Data_6-Unnamed_2
Caption: spectrometry analysis was used to systematically identify KIF5B-interacting proteins to investigate this mechanism (Fig. **6**)  Supplementary Data 6
Genes (305): EIF3D RPL23 GSTM3 SAR1B HSPA1B SSBP1 KLC4 RPL18 PCM1 YWHAQ RPS12 PSMC5 SRSF3 APRT ILF3 PABPC1 FUS VARS1 YWHAG MDN1 MTHFD1 TPI1 DDX3Y CAV1 WDR77 RPL3 ACLY CSTA PRMT5 IARS1 UPF1 CREBRF AP2B1 DDX5 RANBP1 SYNE2 CCT6A RPL10A SND1 PPIA EFHD2 RPS9 UBE2M GMPPA AHSA1 PLEC SPICE1 LARS1 TOP2B TUFM RTCB KLC2 PRPS1 DNM1L RPL35A CAND1 PCBP1 HBA1 MYH9 YWHAZ SYCP1 TCP1 CTBP2 PHGDH PRDX2 HMGCS1 RPL29 RPS8 PKM LMO7 RPL36A PGK1 TRIM21 MOSPD2 MCM6 UBTF DMD RPL18A COPZ1 RPL27A FKBP4 EEF1G NSUN2 PPP1CB NCBP1 PSMA6 EIF3I RPL10 TPM4 RPS15A HNRNPL PSMC2 RBBP7 ACTBL2 S100A9 COPB2 KIF14 COL18A1 CDK1 RPL5 RPS17 PSMA3 GNB4 DHX9 DNAJA1 HNRNPC RAB5C SAFB PRMT1 TARDBP HNRNPU PCNA CDSN ACTG1 HNRNPD YARS1 RPL28 RPL8 ESD RPL22 IGF2BP1 RPL12 AHCY SBSN RPL26 ZRANB1 RPS24 BZW1 RPS3 RPS13 CCT7 KLC1 RPL4 HSP90AB1 PSMD7 PSMD1 CTSD DHX15 PRPF4 ALDH3A1 SERBP1 PRKDC TARS1 MYORG CCT5 LMNB2 TRIP13 KIF5B G6PD RPL27 EIF3E ELAVL1 CFL2 LRRFIP2 MYO5C IMMT PTBP1 U2AF1 VAT1 EPRS1 PGAM5 LGALS3BP DNAJC7 LGALS7 CCT2 RPS23 EWSR1 NONO EIF2S2 VIM MYO1C KPNA2 RPS11 PHB2 PRDX1 GLG1 TSLIG3A RPS6 PSMD11 FARSA DBN1 UBA6 CSE1L LDHA PES1 MYO6 RPL21 H4C1 UBA52 H2AZ2 RPLP2 SLC25A5 TPM1 XRCC5 RPS2 AARS1 RPL15 PAICS HNRNPK XRCC6 BLVRA SPECC1L LUC7L2 RACK1 EMD GLRX EIF1AX NPM1 HNRNPA3 ACTA1 RPL17 RPLP0 ARPC2 RPS16 KRT6B MVP RPL32 CTPS1 FASN DYNC1H1 HNRNPM ACTR1A RAI14 CCT3 DYNC1LI1 RPL11 RAB11A PA2G4 COPA EIF4A1 SRM TOP2A RPS14 GMPS PPP2CA LACTB RAN HNRNPDL TUBB4B PSMC6 CAVIN1 RASGRF2 RNH1 UACA DDX17 KHDRBS1 MATR3 LMNA RPSA FARSB DNAJA2 RBM25 TGM1 RUVBL2 PSMD14 SAE1 EIF4A3 PDCD6IP H3-5 ATIC GRHPR RPL36 PSMD2 TMOD3 EIF2S1 ACTR2 ASNS RAB10 DDX1 S100A7 AP2A2 RPL19 UBA1 H2BC13 EEF1D IQGAP1 STRAP SRSF1 RPL14 SBDS TUBB RALY HSPB1 ATAD3B GOT2 YBX1 RBMXL1 NANS TUBA1C RPL13 PSMD3 PPP2R1A TGM3 PAWR CYFIP1 YWHAE SFPQ PPP1CA TMPO OSBPL8 EIF3F TLN1 EIF3L PPP1R12A HNRNPA1

Column: 42003_2023_4785_MOESM3_ESM.xlsx-Supplementary_Data_1-Unnamed_2
Caption: the cell-surface ATP synthase, which distribution pattern showed a great difference from mitochondrial ATP synthase**1**  Supplementary Data 1
Genes (719): CD59 YWHAG TOR1AIP1 INF2 SET SNRPD2 RARS1 MAP1B MRPL49 RPS15 NOP16 H2BC12L DDOST BUB3 GNAT2 RPS23 MYBBP1A ACTR2 MRPL10 TCP1 RPL18 TGFBI AKR1C2 DYNC1LI1 ITPKB MYH10 FLNB CLTC LASP1 RPLP2 PDIA4 ANP32A RPS4X ZNF281 RNH1 NSUN2 HNRNPA1 RPS29 UQCRC1 SHMT2 HNRNPUL1 TUBA4A CTNNA2 KPNA2 TUBA3C H2AC1 GLRX3 RUVBL2 BAZ1A PKM H2BC15 ACTG1 RAB7A MAT2A HNRNPH3 HSPA8 BOP1 RPL38 CPLX2 RPS27A ITGB1 ITGA3 SF3B3 RPL36 PRDX6 GPI NDUFV1 VCP MYO5C YBX2 PPAT H2BC14 SLC1A5 OLA1 PIGS GNAT3 PRDX1 PDHB UBB PPIA RPL30 LGALS1 ATIC CCT2 NAP1L1 RPN2 RAB2A MYL12A GNAI3 HNRNPCL1 RPN1 KIF5B RPS8 TPR CLINT1 PCM1 ATP5PD H2AZ2 EDF1 NMT1 RPS17 CCT7 HMOX1 RPL37A P4HB TUBB2A LRRC59 LRTM3 SPTAN1 RPL9 DYNLT1 PON2 APEX1 PYGB VPS53 PGAM1 IRF2BP2 HNRNPA2B1 ACTN4 HMGB1 RPL27A PSMA6 GNAO1 RPS11 SPCS2 RPS14 ME1 HSPH1 RAB8A CNP DCUN1D4 HSP90AB1 CSRP1 COX6B1 DYNC1H1 YWHAQ SRSF5 PABPC1 ATP5F1D PPP1CA CRYZ HNRNPK ALDOA PSIP1 EIF3H TAF15 PLEC HNRNPH1 CYC1 YARS2 ATP2B1 GCN1 ANP32B G6PD H1-6 NUFIP2 POTEF SLC25A13 HSP90B1 H2BC12 RAC3 GSTP1 DSTN RPL7 H2BC9 GRWD1 H2BC13 EHD2 FLOT1 EGFR PNN RAC1 PRORP HNRNPM GLUD1 ACOT2 ATP6V1A CD81 HNRNPH2 CTNNA1 NDUFS3 CLPX SPTBN1 FLII DYNLL1 H3-5 GDI2 PFKP NDUFA7 FUS MATR3 YWHAZ RPL11 ANXA1 DDX3Y CORO1C ADAM10 RAB11B PDIA3 CAPZA2 GNB4 CAPZA1 H2AC21 U2AF2 ATP2A2 RPS6 DNAJB12 ENO1 LBR RRBP1 CAV1 EEF1A2 EIF3B EIF4A2 BANF1 VAMP3 FKBP3 ALDH3A1 XPO1 UBA6 GSR RPL6 MLC1 AKR1B10 CAVIN1 COXFA4 RPS25 IMMT DDX1 BASP1 PGRMC2 RPL22 PA2G4 RPL23 EIF6 PPP1CB H3-4 EEF1D KITLG MYO1C CHCHD2 AKR1C3 FDXR IDH1 PRDX3 H2AC14 EHD3 SAR1B MGST1 USO1 MCM6 SLC16A1 POTEE ATP5MK ABCC1 WDR11 HSPD1 TALDO1 TUFM ALDH2 DHX9 RPL13 SRSF6 PPIB HNRNPL PFDN5 TIMM50 G3BP1 EZR TUBA1B ILF3 COX4I1 MSI2 PGAM2 CFL1 RPL10 PSMC1 RPS18 HSPA6 SRSF3 HNRNPCL4 MSN PPP1CC HSPA1B S100A10 SRP14 PPP2R1A NME2 EEF1G CSE1L KIF1A ACLY PDLIM1 ACTA1 ANXA2 MYH14 COX7A2 PDIA6 H2AJ RAN BTF3 H1-4 NPEPPS ANXA4 YWHAB TXNRD1 ATP5F1B RAB11A CEBPZ HNRNPA1L2 RPL18A PGAM5 KRT18 RBM14 AHNAK2 VIM RPL10A IKBIP UBE2M PFN1 YWHAE RPS5 ETFB FUBP1 HNRNPAB SETSIP RPS3 PABPC1L H1-5 HSPB1 UGDH TUBB4B AGK ACTA2 ALYREF DAP3 VDAC2 VAPA ILF2 H2BC11 CCT4 PCNA SLIRP ATP5F1A SFN ACP1 DNAH1 HNRNPU HSPE1 AP2A1 CBR1 RPSA GATD3 HSP90AA1 GOT2 TRMT112 RPL26L1 RPL35 NQO1 HADHB RPL26 RPS28 RPS9 LSM14A EIF2S2 CA12 CCDC124 DDX39A HSPA9 RPS16 CFL2 EIF2S1 EIF4A1 RAB5C KHSRP SF3B2 H2AC18 H2BC17 PGD MTHFD1 RPL12 TRMT10A CALD1 RABGGTA ACTC1 H1-1 RPL15 FLNA RAB5B ACTG2 SFXN1 DDX5 DHX30 PCBP1 RPL21 GNAI2 XRCC6 ABCE1 ATRX RPL29 MYL12B TPI1 YY1AP1 NOP58 ATP5PO RTN4 TACC1 MYL6 PRKDC CAPRIN1 PDXK PSAP H2AC20 HADHA CNN2 PUF60 FAU GNG12 ATP1A1 RACK1 RALY DDX21 LMNB1 NUCLEOLIN EEF1A1 DDX39B SRSF4 RPS19 CALM1 ITGAV SERBP1 BRD10 GLUD2 SNRPD3 UBE2R2 UCHL1 GNAT1 API5 TUBA3E RPL5 CD44 MARCKSL1 MT-ATP6 ATP5PB EIF3G PTGES3 RPL17 DLST TNS3 MYOF AHCY PTBP1 CCT8 TFRC EPRS1 H2AX MIF NHLRC2 H2BC21 S100A13 TUBB4A SLC25A5 ATL3 H3C1 TRAP1 PRPF4 MLEC TGM2 TMPO AP2B1 RPS12 MDH1 ERLIN1 STX4 EIF4H PSMA3 RAC2 PGAM4 SYNCRIP DDX3X UQCRC2 ZYX ATP2B4 NPM1 STIP1 GNB2 ARPC4 POTEI SMC3 RSL1D1 NDUFA5 SLC25A6 AKR1B15 CKAP4 TUBB GLYATL3 RCN1 RPL10L SLC25A4 LRRFIP1 FABP5 RAB10 DLD ACOT1 MPRIP S100A6 PYGL HNRNPF AIFM1 RPS20 ATP5MG APMAP STOML2 VAMP2 ETFA HSPA5 SSBP1 RPL3 CBX3 KPNA3 INTS6 LAMP1 ESYT1 WBP11 RPL7A KPNB1 INO80D TLN1 H2AZ1 SSRP1 RPL19 EIF5A TUBB2B CAPN2 RBMXL1 SLC3A2 CDC37 H2BC18 AIMP2 LMNB2 HNRNPR RPLP0 CPSF7 HSPA1A ERGIC1 DPYSL2 H2BC26 INTS6L RPS13 NDUFAF2 YBX1 RRS1 HIBADH KTN1 DDX6 RPS3A HNRNPA0 PARK7 RPL24 GNAS HSD17B10 CRIP1 NACA RPL37 FEN1 C16orf96 SMC2 DNAJA2 ECH1 TXN TUBA8 ACTN1 RPL8 SNRPN ECHS1 CYB5B DCTN2 CALR MYH9 ALDH1A1 ZNF141 H2AC7 LRPPRC CCT3 PHB2 TPM4 DTYMK MAPRE1 DYNLL2 ITGB5 PLS3 EBP SERPINH1 UBA52 GNAI1 H2AC12 FASN UBC RPS2 ANTXR1 H2AC4 SOD1 SNRPB RPS26 RBM39 ACTR3 H2AC25 SLC25A3 BCAM RDX GNAL TPT1 S100A4 HNRNPA3 PGK1 FKBP4 MAP4 TOP2B AP2A2 PSMD11 MTHFD2 LDHB H4C1 CANX GSTO1 CPNE3 CRK COPZ1 YBX3 H2BC5 HNRNPDL SRC HNRNPC SEPTIN2 PWP1 SEPTIN7 STOM SAR1A SND1 ADA SLC2A1 XRCC5 EHD1 H1-2 IQGAP1 RBMX GAPDH HNRNPCL2 RPS7 NUP62 CAND1 EIF2S3 H1-3 SFPQ ERLIN2 AKR1B1 TOP1 YTHDC2 HNRNPD RPS15A CACYBP ASPH ACADVL RPL32 H3-3A RPL23A DYNC1LI2 H2AC6 HNRNPCL3 CNBP CLIC1 RPS10 H2BC3 SRSF1 RPL4 VDAC1 CERS2 ACTB TCOF1 VDAC3 TAGLN2 PRRC1 PHB1 RAB5A C1QBP PSMB5 CCT6A RPS4Y1 SPR NME1 ATP2B3 AHNAK CISD2 MDH2 TUBA1C YWHAH ALDH1B1 H2AC11 HSPA4 TKT CDK5RAP3 PES1 SLC7A5 CAPNS1 LDHA EEF1B2 UBA1 GNB1 SART1 RPL14 EEF2 PABPC3 VCL HACD2 CALML3 COX5A EFHD2 LMNA TUBA1A

Column: 42003_2023_4785_MOESM6_ESM.xlsx-Supplementary_Data_4-Unnamed_1
Caption: the basal membrane of neuroblastoma (SK-N-SH, SK-N-AS, SK-N-DZ, and SK-N-BE(2)C cells) and lung cancer (A5**4**)  Supplementary Data 4
Genes (976): ANXA4 CCDC134 NDUFV1 IL20RA B4GAT1 NEIL3 FKBP9 CEP57 WIPI1 CRIM1 GUCY1A1 FAM229B NR1H2 TWSG1 ADSS1 RCAN3 WBP1L IRF2 TAF13 CAMKV DOK6 FLRT3 EPG5 KCNH4 SLC7A14 TMEM126A UGCG TNFAIP6 DNAAF11 FBXW4 SIN3A PLD6 STK36 TAF1 MPC1 CAPN1 NXPH1 TK2 ZNF175 SHTN1 FAM135A SERPINB6 GMNN NMNAT2 YPEL2 NANP SLC25A30 KPNA5 MRPL22 ASPHD1 SIX4 CTSO CHKA TMEFF2 RAB30 SECISBP2L SAR1B PIP4K2C RNPC3 FAT3 LIMK1 INTS1 TNC PGPEP1 CHORDC1 MAP9 XRCC6 CKS1B FZD3 CTNNA1 ZNF875 PPAT XAGE1B CPT1C SHFL MAN2B2 SELENON TRAPPC2 CREBZF CHODL UVRAG MFAP4 TIMM44 DNAJC28 JAM2 MCM4 MRPL48 TMEM63A MFAP5 CHRNB1 KDM4A ZNF397 PCSK6 MTHFD1 NDUFAF6 RIMS2 HAUS8 MRE11 EED EHD4 MTM1 CENPP TLN1 GSKIP APH1B B3GALT2 DNAJC16 PRC1 HMGCR MBOAT7 TRIM9 PGM2L1 RHOQ TUT7 MYD88 PCOLCE SLC8B1 MEIS3 HSPE1 CNKSR2 ABHD4 NFIA NCAPH2 TPD52 GAP43 ZNF600 RBAK SLC16A13 RALB SLC6A15 GPHRA ZNF599 NDUFA6 DHRS1 MED12L ARSG RMC1 FGF7 MRPS18B SCML1 PAQR8 PCLAF MMP14 KIAA0825 MAOB CDKL4 PTGFRN ADAT1 SQLE HIPK3 QSOX1 FAIM CRADD RAB32 PXYLP1 MAPKAPK2 BAZ2B HYKK POLD3 PCDHB6 BCL2L13 RAD9A MYEF2 TESK1 BTN3A1 TRAM2 ZMAT1 UCHL3 MCAT RIMS3 RBM41 HELLS RPS6KA6 RASL10B STEAP1 LHFPL2 ORC6 TIPIN PRPS1 DNPEP SMYD3 GARNL3 FBXO16 COQ3 SUN2 ANKH HRH3 GAREM1 OR2L8 LDHAL6A WIPI2 MATN2 SIPA1L1 USP51 TXNDC16 GBGT1 ASB6 ZNF81 ARFGAP3 REST CEP152 SPSB4 ACVR1 XYLT1 CENPW ZNF623 HSD17B12 ADCK1 KIAA0319L MMP2 RAB3C PRKG1 TPST1 HLA-DRA SLC10A4 PTCHD1 GM2A URGCP-MRPS24 PLA2G6 ERMAP CCT3 KDM5B HOXD10 MIGA1 TMEM126B ZBED8 BAIAP2L1 HERC6 MRPL15 MT2A ENPP1 PDE3A VPS41 TCTN1 LDLRAP1 STPG1 KCNAB2 SEC14L2 GOT1 ALDH1A3 DCLK1 FJX1 GABRB3 IFT54 EPHB4 ARHGAP36 SETD4 ZNF674 ITPRIP SLC39A10 TUBA4A DALRD3 SAMD9 ADGRL2 GDPD1 NCAPG CYP2J2 PTPRE ARHGAP12 PPCS HOXD8 LRRTM1 CDCA3 HLTF SYT4 PKMYT1 HMGCS1 EIF3F DNAJB14 FKBP5 DDIT3 MRC2 TOR1AIP2 SCLT1 GUCY1B1 ACO2 SLC8A1 SERAC1 TIMP2 USP37 RALA FAM78B MIX23 GTPBP1 CSNK1G1 SMURF2 RALYL CCDC93 ZCCHC2 ARRDC1 FHOD1 MAP4K2 PDE4DIP PDGFRA RAB27A RIGI PPP2R5B H6PD PXMP4 UCP2 GXYLT2 EPB41L5 DSE ROBO2 ADK AMMECR1 AZIN2 RGMB HLA-C RAB43 INTS10 SPTY2D1 ISY1-RAB43 GPM6B CTNNAL1 NDUFAF2 ATRX SHISA4 FIGN FOXR2 SYCP2 KANK2 RBX1 SPRYD4 H2BC26 C2CD5 PLCXD1 LIG3 CAMKMT MERTK PRTG LTBP3 EHD3 ANAPC7 ZKSCAN1 CRAT IFI27L2 DNAJC10 DNM3 JUN GRAMD1C PRKCQ SMPD1 ARFIP2 PCDH18 SLC25A17 TPRG1L IFT22 CMSS1 TAF1D TOP6BL ASMTL SLITRK1 TMX3 NQO1 CRABP2 POLI SKA2 CPVL GINS2 ERLEC1 TECPR2 TUBB3 GYG1 ENO2 PIK3C3 MYO1C MTFR1 GOLGB1 ST6GALNAC3 SEMA6A ATP5PO NDUFS7 SLC25A1 PRDX4 CASC3 IKZF5 STX4 COL6A1 BDH2 LYPLA2 STARD5 FANCM ARHGEF10 PLOD3 SAMD15 AARS1 KLHL3 RASSF8 H2BC17 SCRT1 ZNF284 TMEM169 TMEM179 PARP9 AREL1 SREBF2 LOC102723407 SDC3 CA5B TBC1D16 FABP6 SLC35B4 DPH5 SEMA4C ZSWIM8 CXorf38 GNG11 SLC16A1 ATP13A2 BCL10 TEAD2 LOX DYNLT1 IFITM10 FYN BCS1L SLC16A10 NEK11 DGKB TAC3 TSPAN17 HSPA4L TEX15 VPS13D FUT9 DNAJC15 DIPK2A DAZ4 SPAG6 ADAM12 EIF2B3 HEBP2 TSPY10 MT1E PCNA GDAP1L1 NEK9 SYNDIG1 NPFFR2 NME5 NUTF2 GOLGA6L6 LHFPL6 ZBTB9 IQCE PTDSS1 EXOC7 GEMIN2 DEPDC1B SELENOM BLVRB ACP3 ALDH1L2 ATP8B1 GNG8 C5orf63 NUF2 TMEM242 ARK2N VANGL1 SLC45A4 CDH24 GSN PAPSS2 KCNK1 CCL2 ACVR1B DCT USF3 PDE4B CENPK GDF15 AGPAT4 PPIC IMPACT ASAP3 GTF2H2C_2 ABHD5 IGSF10 CMTM3 CBLN2 ADAMTS6 ARMC10 RBBP9 RRAGC RUFY1 MOB1A DDX39A PPP1R26 CHAF1A ZNF396 ASB9 RUMY1 GALNT12 PLEKHH2 NTRK1 SLC25A19 SMO GALNT1 FARSB SLC18A2 SPATA17 RFC4 CCNE2 DSCC1 AAK1 MYL12A AURKB NOTCH3 RASGRP1 TRAP1 ISOC1 C6orf15 PFDN4 RABL2A SARNP PCDHB3 RNASEH2C MYC LRP10 CTNNA2 ZDHHC1 TAF1A TDG BASP1 STX7 DHCR24 DUSP18 TBC1D3I TSPAN7 PIGM CENPM ASF1A METAP1D ITGA3 CDK5 YIF1A NRSN1 VPS4B MTFR2 SS18 CYB561A3 ANPEP MCM3 BOD1L1 GK3 CCNG2 HCN3 PNN ADPRS UBE3B TMBIM4 PLEKHA2 PIGN TUBB2A PIAS3 PTGES3L-AARSD1 LAMTOR2 JAK1 CLBA1 PIAS2 JADE2 FSTL1 HECTD2 SYNJ2BP-COX16 OXGR1 EFEMP2 ZNF45 UBE2C NBPF3 BBS5 DUSP26 ZNF480 PTPRJ PKD2 SULT4A1 MTO1 SEMA4G TANC1 H4C14 LMO3 ARSJ FXYD6-FXYD2 ZNF597 KATNAL2 GNAO1 ADD3 LUZP1 NYNRIN TNIP2 PURB CCDC177 NCAPD3 BEND4 CEP295 RIPK1 AKAP12 MCC ZNF7 NPHP1 NUDCD3 HPS1 TMEM31 DHFR PSEN1 PLOD2 CWC15 ZCCHC24 SYNGR1 BTN3A3 ADA CXXC4 CABCOCO1 NDST3 SERINC2 WWTR1 FAH STARD10 TGIF1 KIF13B SPR SYDE1 CYB5R3 CASK HERC5 DSEL NCR3LG1 NLGN3 TDRD7 ATP1B2 TSPAN13 NRP2 IGSF8 ANTXR1 INSRR FRS2 MTHFD2 JAK2 ZMAT4 MIB1 SMAD2 ZNF461 MBD1 FZD2 SYN2 RASA4B ENDOD1 SPRY3 METRNL RAD51AP1 ELF1 PSME1 PACSIN2 MBD2 FAIM2 ADAM21 ESCO1 MYO1E AJUBA FBXL13 LIN28B HSPA2 CXXC1 ZBTB49 NXT2 STX17 XYLT2 LY6G6C TOR1B SRD5A1 SLC25A27 CREB3L4 CCDC191 SPC24 RAB13 ZNF436 CDK5RAP1 PTTG1 PRKD2 HSD17B14 SPRY2 ANKRD45 TAX1BP1 STRBP TGIF2LY MT1X GALM POP1 CCR10 MYCN EPS15 IQGAP2 ITGB1 DYRK1B ADCY9 FLNB UBE2D3 SEC14L1 C7orf25 GNAI2 NAV2 TMEM134 ARRB1 PPP2R3C DNAH7 PARP14 NARS2 RARG SCN3B E2F1 SLCO5A1 FTSJ3 PTPN21 NAGA DDIAS VSTM2A DHX32 PRRT2 VMAC GSTK1 SLC38A10 TAPBP FANCA BET1L BLTP1 FEZ2 AMY2B PBK TRPS1 CALML4 NAALAD2 PRKAR1B LDB2 GRIA4 GSAP CLIP2 PDLIM3 TCF7L1 FERRY3 TGOLN2 VWA5A CCM2 ENG ARHGAP1 POLDIP3 MAPT SETD9 OFD1 DMXL2 FAM47E-STBD1 ADGRL3 SLC44A2 IRF1 RHOU EBF1 NDUFA9 DCAF4 LMNTD1 NECAP2 STAT2 SCRN2 SGSM3 ZNF300 SHISA3 NPC2 POLE2 MEX3C SLC35D2 SCARA3 PAX5 MFGE8 BBS12 TGFBI FANK1 SEPTIN3 POLR3H DRC9 PRKAG1 TMEM229A APBB3 ENPP2 PSMG1 ACACA RBM43 KIF20A COX7B ACSF2 CETN2 GPR50 FGD4 GUCD1 SP110 KDSR NRG3 DKK2 ASRGL1 EVI5 LBR E2F2 MRPL18 RRP7A PNP PCNX3 EEF1A2 DLAT ZNF836 TBC1D4 PARPBP ADAMTS9 ZNF550 ANO5 B4GALT4 PCDHA8 SORL1 ZFYVE1 MED17 LOXL2 NAAA PIGS SKAP2 SLC2A13 TUBGCP5 FUCA1 OTUD5 ZFTRAF1 C1QTNF6 ATP6V0A1 PEA15 PON2 SFXN4 P2RX3 PRIM1 STON2 MT1G RNF213 ANO10 ZFX ADSL MGME1 POPDC2 DSN1 RBPMS2 RMDN3 AP2S1 PI4K2B ORAI3 CBLN1 ZNF214 SLC68A1 DNA2 CENATAC NCOA1 PTPRM FAM185A CAV1 SEMA4B MEST DET1 PEX3 CFAP46 ANKRD46 ESCO2 AK8 CCDC146 CFAP69 NPC1 FASTKD3 SNAI1 TCP11L2 NEK6 ATOSB CAMK1D HEXIM1 PDE2A SPCS2 ZNF717 PCDHA11 EFNA4 DNER EDEM1 ZNF112 CHMP1B PSG4 GAS2L3 GGH LYRM7 CCDC30 RBCK1 ANKRD1 YKT6 APEH DUSP22 MVD BCAT1 NOS1AP SPAG1 MTF1 UACA GINS1 SERPINH1 ARMC6 NPY2R SCAMP5 LRCH2 WDR77 URB1 BBOF1 CDT1 GALNT7 HLA-F PLOD1 SUPT4H1 HMG20B SLC7A5 LETM2 HFE CGN PECR HLCS CYBRD1 TBC1D30 CFAP44 SMDT1 FAM216A KREMEN1 ZNF230 CDC6 TMEM127 PRKCD PARG TMOD2 GPHN HERPUD2 TTLL12 SMARCD3 RNF217 PPIP5K1 ENPEP APPL2 TFPI2 CEP112 LRP1 TMEM87B PELI2 NEGR1 CHMP2B NEXN BTN3A2 PRKCE GRAMD1A ZNF12 SETX SCFD2 NET1 SLC35A2 SGSH ELAC1 UBE2T PABPC5 ALDH6A1 CPA4 UQCRB DTX3L ZDHHC23 DOC2A RNF169 TYW2 CTSD FREM1 DESI1 DOCK6 C4orf33 NEDD9 TNFRSF1A PCMT1

Column: 42003_2023_4785_MOESM5_ESM.xlsx-Supplementary_Data_3-Unnamed_3
Caption: adenine nucleotide translocase (ANT), another mitochondrial protein known to be reported resident at the PM**3**  Supplementary Data 3
Genes (225): EEF2 HSPD1 POTEE RPS26 RPSA TUBB4A H2BC11 RPL5 LMNA POTEF ATP5F1B PCBP1 HNRNPCL4 HNRNPCL1 HNRNPH2 H2BC9 EEF1B2 HSPA6 PGD ALDH1A1 SLC25A6 H2BC14 DYNLL1 H2AC6 H2AC18 FLNB SETSIP SET TFRC H2BC12 ACTC1 SRSF1 RPS16 TMPO NPM1 HSPA8 ITGB1 FLNA YBX2 VCP H1-5 TCP1 XRCC5 RPL26 LDHB TXNRD1 PRDX1 HSPA5 TUBA1C H2BC18 HNRNPA3 RPS3A UBA52 ATP5PD ATP1A1 ITGB5 H2AC1 H2AC25 RPL3 H2BC12L TKT RPS7 SLC7A5 LGALS1 RAN HNRNPA1L2 RPL15 ADAM10 RPS5 CAV1 UBB TUBA1A CCT8 YBX1 TUFM XRCC6 RPS27A H2BC17 H2AC4 AKR1B10 CTNNA1 H2BC15 G6PD HSP90AB1 RACK1 DLST PFKP RPS6 H2AC12 PRKDC DYNC1H1 ITGAV ANXA2 ACTA2 H1-3 RPS20 EEF1D MT-ATP6 CCT7 H2AC21 CCT4 RPS13 CLTC H1-2 RPS4X ACTB H2AC14 HNRNPCL3 HSPA9 CALD1 TUBB HMOX1 HNRNPU RPLP0 H2BC3 ACTN4 RTN4 ACLY DDX5 H2BC26 H2AZ2 CANX ILF3 TUBA3C MGST1 ACTG1 SFPQ HNRNPCL2 PTBP1 RPS9 KPNB1 IQGAP1 SLC25A5 CFL1 CCT6A ATP5F1A G3BP1 TUBB4B H1-4 RPL4 H2BC5 HADHA HNRNPK H2AC11 RPL10 ITGA3 MYH9 RPS25 SPTBN1 H2AC7 TUBA3E HNRNPF PRDX3 PHB1 POTEI RPL14 ACTG2 RPS18 AKR1C2 ALDH3A1 LDHA CD44 PA2G4 LRPPRC RPS4Y1 HNRNPH1 NUCLEOLIN SLC25A4 PKM KRT18 RPL22 ALDOA YBX3 H2AC20 HNRNPD RPL23 HNRNPC NAP1L1 HSPB1 RPL26L1 VIM DYNLL2 RPS19 CD59 AKR1C3 EEF1A2 TUBA8 CTNNA2 H2BC13 ACTA1 HADHB GAPDH HNRNPA1 UBC H2AJ EGFR SPTAN1 RPLP2 RPS12 EEF1A1 SND1 DHX9 BCAM HNRNPA2B1 CAVIN1 TUBB2A MATR3 CA12 RBM14 H2AZ1 CCT2 TUBB2B UGDH PLEC LRRC59 H2AX CCT3 MYOF H2BC21 MDH2 SLC3A2 RPL6 RPS3 H4C1 RPL23A
